Paper: PMC8129564
Gene lists read by software from the paper's tables and supplementary files (Rummagene). Names were converted to human gene symbols, whatever the organism studied; row order is not kept.

Column: Table_1.xls-Gene_expr_diff-Supplementary_table_1_List_of_differernt_expressed_genes_by_TQ
Caption: 141 downregulated and 28 upregulated genes ( Figure 1A and Supplementary Figure 1 , **Supplementary Table 1**)  Click here for additional data file
Genes (119): CENPE, HSPA1B, APC, RIF1, PTGDR2, FOS, CEP295, CENPC, PCLO, MUC6, BOD1L1, AKAP9, CAMK2N1, CCDC186, USP34, UTRN, GOLGA4, PHF3, KIF18A, BLTP1, NIPBL, CEP350, FANCM, RBAK, HSPA6, KIF14, EEA1, CENPF, C3, BRCA2, ERCC6L2, HSPA1A, ZGRF1, MBD6, SLA2, UNC5B, PPDPF, REV3L, ZNF292, CHD9, DTX2, ABCC2, VPS13B, MAML2, ANKRD26, ZNF341, DOCK11, ANKRD36C, UACA, ASPM, DYNC2H1, GOLGB1, CEP152, SGO2, NPAT, VPS13A, ATRX, PYGO2, JMJD1C, CPLANE1, KTN1, BDP1, ROCK2, SLC12A5, HMOX1, ESCO1, GCC2, FER, CEP162, ARID4A, ZFC3H1, ANKRD12, RB1CC1, VPS13C, ROCK1, SACS, BPTF, DMXL2, CEP290, PALM3, SAMD9, NFAT5, GOLGA8A, RESF1, PCM1, FOSB, KNL1, DST, C1QTNF1, IGF2, GCLM, MIS18BP1, CA11, ANKRD36B, CFH, NKTR, KIF20B, ANKRD36, PIBF1, CNTRL, CASP8AP2, ZNF638, TXNRD1, CSF3, SYNE2, CEP135, TRIP11, CCDC88A, ZBTB41, NEMF, SMC3, RANBP2, TNFAIP2, MPHOSPH9, OSGIN1, TPR, PHIP, RICTOR, ATAD5
